Paper: PMC4687875
Gene lists read by software from the paper's tables and supplementary files (Rummagene). Names were converted to human gene symbols, whatever the organism studied; row order is not kept.

Column: JCB_201502001.nxml--Target
Caption: All siRNAs were obtained from the siGenome series (GE Healthcare) of siRNAs (**Table 1**)  Sequences of siRNA used to knock down respective targetsADAM9ADAM10ADAM17TSPAN5TSPAN12TSPAN14TSPAN17CONTROL
Genes (7): ADAM10, ADAM17, ADAM9, TSPAN12, TSPAN14, TSPAN17, TSPAN5
